Paper: PMC12876876
Source: Rummagene, which extracts columns of genes from supplementary tables. Genes are given as human symbols even where the study used another organism, and not in the table's order.

Column: 42003_2025_9447_MOESM4_ESM.xlsx-Fig_7-Unnamed_2
Genes (46): PDHA1 OGDH SUCLG2 PKM GAPDH CS ACO2 GPD1L ENO1 PFKM PFKL HK2 ACLY HK1 PGAM2 PGAM1 ENO3 SDHAF4 SDHD FH IDH1 PDHB LDHB IDH3A ALDOB DLAT DLST LDHA GPI PGK1 SDHA SDHC IDH3G PGAM5 GPD1 IDH2 PFKP ALDOC SUCLG1 SDHB GPD2 SUCLA2 PGK2 ALDOA PDHX SDHAF2
